Gene lists read by software from the paper's tables and supplementary files (Rummagene). Names were converted to human gene symbols, whatever the organism studied; row order is not kept.

Genes (5): ISG20, USP18, ZBP1, TRIM21, DHX58
Column: main.nxml-Table_1-mRNA

Paper: PMC11841072
